Paper: PMC12069849
Source: Rummagene, which extracts columns of genes from supplementary tables. Genes are given as human symbols even where the study used another organism, and not in the table's order.

Column: JAMC2025-2948965.nxml-Table_4-Target
Genes (10): IGF1R CA2 PIK3R1 EGFR MET AKT1 MAPK1 AKR1B1 CA4 PIK3CB
